Source: Rummagene, which extracts columns of genes from supplementary tables. Genes are given as human symbols even where the study used another organism, and not in the table's order.

Genes (5): B3GALNT2, KIAA0232, RASGRP1, RPA1, SGSM2
Column: 41593_2022_1161_MOESM2_ESM.xlsx-Table_S3-Unnamed_2240

Genes (5): HDGF, PRORP, RASGRP4, SDC2, VCX
Column: 41593_2022_1161_MOESM2_ESM.xlsx-Table_S3-Unnamed_2241

Genes (5): CCL5, MAP1B, PPP3CA, RASIP1, VEGFA
Column: 41593_2022_1161_MOESM2_ESM.xlsx-Table_S3-Unnamed_2242

Genes (5): CLK2, DESI1, ETFDH, IFNAR2, RASL10B
Column: 41593_2022_1161_MOESM2_ESM.xlsx-Table_S3-Unnamed_2243

Genes (5): CACNA2D3, FCN1, HTR1A, LDHA, RASSF4
Column: 41593_2022_1161_MOESM2_ESM.xlsx-Table_S3-Unnamed_2244

Genes (5): P4HB, RASSF8, SLC35D2, UBQLN2, ZNF589
Column: 41593_2022_1161_MOESM2_ESM.xlsx-Table_S3-Unnamed_2245

Genes (5): MAP3K8, MTMR3, RASSF9, SCN4A, TRIM24
Column: 41593_2022_1161_MOESM2_ESM.xlsx-Table_S3-Unnamed_2246

Genes (5): BCKDHA, KCTD17, PPP2CB, RBFOX1, SF3B4
Column: 41593_2022_1161_MOESM2_ESM.xlsx-Table_S3-Unnamed_2247

Genes (5): CYLD, FOXI1, RBFOX2, SLC25A11, SON
Column: 41593_2022_1161_MOESM2_ESM.xlsx-Table_S3-Unnamed_2248

Genes (5): CDC73, KEL, RAB11B, RBL2, TRPM2
Column: 41593_2022_1161_MOESM2_ESM.xlsx-Table_S3-Unnamed_2249

Genes (5): HNMT, LY86, RBM15B, SSNA1, UBAP2L
Column: 41593_2022_1161_MOESM2_ESM.xlsx-Table_S3-Unnamed_2250

Genes (5): GCH1, PREPL, RBMS1, RBMX2, UBXN8
Column: 41593_2022_1161_MOESM2_ESM.xlsx-Table_S3-Unnamed_2251

Genes (5): ALKBH4, RBMS3, SLC30A9, SMARCAL1, ZZZ3
Column: 41593_2022_1161_MOESM2_ESM.xlsx-Table_S3-Unnamed_2252

Genes (5): GBP2, NPHS2, RBPMS2, SRSF7, TACC1
Column: 41593_2022_1161_MOESM2_ESM.xlsx-Table_S3-Unnamed_2253

Genes (5): G2E3, HADH, RBPJ, SYNM, VWA3B
Column: 41593_2022_1161_MOESM2_ESM.xlsx-Table_S3-Unnamed_2254

Genes (5): DISC1, NUP98, RBX1, SRSF7, ZBTB5
Column: 41593_2022_1161_MOESM2_ESM.xlsx-Table_S3-Unnamed_2255

Genes (5): KLHL34, MKNK2, PSMD5, RCAN2, SLC25A44
Column: 41593_2022_1161_MOESM2_ESM.xlsx-Table_S3-Unnamed_2256

Genes (5): CNNM4, CWF19L1, DIDO1, RCL1, SLC20A2
Column: 41593_2022_1161_MOESM2_ESM.xlsx-Table_S3-Unnamed_2257

Genes (5): COL25A1, ILF3, POLE3, RECQL5, RIN1
Column: 41593_2022_1161_MOESM2_ESM.xlsx-Table_S3-Unnamed_2259

Genes (5): EDC3, GFI1, ITPR3, KLRC3, REEP3
Column: 41593_2022_1161_MOESM2_ESM.xlsx-Table_S3-Unnamed_2260

Genes (5): BRPF1, REEP6, RNF41, SOD2, TTF2
Column: 41593_2022_1161_MOESM2_ESM.xlsx-Table_S3-Unnamed_2261

Genes (5): CDC25B, H6PD, IARS1, RELN, RPE
Column: 41593_2022_1161_MOESM2_ESM.xlsx-Table_S3-Unnamed_2262

Genes (5): FERRY3, FSTL3, INPP4B, REST, VPS13A
Column: 41593_2022_1161_MOESM2_ESM.xlsx-Table_S3-Unnamed_2263

Genes (5): BRD4, NBAS, REXO1, TMEM11, ZIC3
Column: 41593_2022_1161_MOESM2_ESM.xlsx-Table_S3-Unnamed_2264

Genes (5): NEMP1, PRPS2, RFX2, SOST, SSB
Column: 41593_2022_1161_MOESM2_ESM.xlsx-Table_S3-Unnamed_2266

Genes (5): DDX19B, DIPK2B, PEX1, PPP1R12A, RFX4
Column: 41593_2022_1161_MOESM2_ESM.xlsx-Table_S3-Unnamed_2267

Genes (5): AIFM1, HINFP, MTF1, PRF1, RFX8
Column: 41593_2022_1161_MOESM2_ESM.xlsx-Table_S3-Unnamed_2268

Genes (5): CEP43, EPC1, PHF1, RGMA, RTTN
Column: 41593_2022_1161_MOESM2_ESM.xlsx-Table_S3-Unnamed_2269

Genes (5): APAF1, CHMP7, GALK1, PIM1, RGS10
Column: 41593_2022_1161_MOESM2_ESM.xlsx-Table_S3-Unnamed_2270

Genes (5): MAN2B2, MPZ, POLR1F, PPP1R13B, RGS2
Column: 41593_2022_1161_MOESM2_ESM.xlsx-Table_S3-Unnamed_2272

Genes (5): CDK5R1, MLXIP, PRRC2C, RGS20, THUMPD1
Column: 41593_2022_1161_MOESM2_ESM.xlsx-Table_S3-Unnamed_2273

Genes (5): PSMD10, RGS22, SMCHD1, STX1B, VPS13B
Column: 41593_2022_1161_MOESM2_ESM.xlsx-Table_S3-Unnamed_2274

Genes (5): CDS2, COL6A3, CPAP, GDI2, RGS4
Column: 41593_2022_1161_MOESM2_ESM.xlsx-Table_S3-Unnamed_2275

Genes (5): COIL, DHCR24, GATA4, PDE6D, RHBDL1
Column: 41593_2022_1161_MOESM2_ESM.xlsx-Table_S3-Unnamed_2278

Genes (5): C3orf18, HLA-F, RBBP6, RHBDL3, WRAP53
Column: 41593_2022_1161_MOESM2_ESM.xlsx-Table_S3-Unnamed_2279

Genes (5): BRD2, CLCN7, RBKS, RETREG1, RHOB
Column: 41593_2022_1161_MOESM2_ESM.xlsx-Table_S3-Unnamed_2280

Genes (5): ANAPC13, BDNF, DIAPH2, NOP10, RHOXF1
Column: 41593_2022_1161_MOESM2_ESM.xlsx-Table_S3-Unnamed_2281

Genes (5): CBX7, CRLF2, MZF1, RHPN2, SLC1A5
Column: 41593_2022_1161_MOESM2_ESM.xlsx-Table_S3-Unnamed_2282

Genes (5): DEGS1, EFR3A, GPANK1, RILPL2, WNT4
Column: 41593_2022_1161_MOESM2_ESM.xlsx-Table_S3-Unnamed_2283

Genes (5): ATP1B1, CA1, POGZ, RIMS1, RSPRY1
Column: 41593_2022_1161_MOESM2_ESM.xlsx-Table_S3-Unnamed_2284

Genes (5): CASP2, CDKL3, KPNA6, MECP2, RIMS2
Column: 41593_2022_1161_MOESM2_ESM.xlsx-Table_S3-Unnamed_2285

Genes (5): DOCK10, ORC4, RIMS3, SHOC2, STX6
Column: 41593_2022_1161_MOESM2_ESM.xlsx-Table_S3-Unnamed_2286

Genes (5): GAPVD1, KCTD20, RIMS4, SETDB2, TMEM187
Column: 41593_2022_1161_MOESM2_ESM.xlsx-Table_S3-Unnamed_2287

Genes (5): HLA-DOB, HRK, IAH1, RIPK1, TULP1
Column: 41593_2022_1161_MOESM2_ESM.xlsx-Table_S3-Unnamed_2288

Genes (5): CARMIL2, CDKN2D, HCFC1, ITPK1, ZMYM2
Column: 41593_2022_1161_MOESM2_ESM.xlsx-Table_S3-Unnamed_2289

Genes (5): ALKBH1, FIG4, HNRNPH3, RND2, TCEAL4
Column: 41593_2022_1161_MOESM2_ESM.xlsx-Table_S3-Unnamed_2291

Genes (5): PNO1, RNF115, ST8SIA4, TAF1B, ZNF212
Column: 41593_2022_1161_MOESM2_ESM.xlsx-Table_S3-Unnamed_2292

Genes (5): CD3D, ILF2, PRPF38A, RBM38, RNF123
Column: 41593_2022_1161_MOESM2_ESM.xlsx-Table_S3-Unnamed_2293

Genes (5): C1QB, MYMK, PIGG, RNF130, SLC61A1
Column: 41593_2022_1161_MOESM2_ESM.xlsx-Table_S3-Unnamed_2294

Genes (5): GBE1, RNF135, SKIC3, SP1, SPRR1B
Column: 41593_2022_1161_MOESM2_ESM.xlsx-Table_S3-Unnamed_2295

Genes (5): ELMOD2, PCCB, RAD23B, RNF157, RPS6KA4
Column: 41593_2022_1161_MOESM2_ESM.xlsx-Table_S3-Unnamed_2296

Genes (5): CDK2AP1, CHMP7, DHX29, LTN1, SLC1A5
Column: 41593_2022_1161_MOESM2_ESM.xlsx-Table_S3-Unnamed_2297

Genes (5): ARK2C, CD70, REL, UAP1L1, ZNF513
Column: 41593_2022_1161_MOESM2_ESM.xlsx-Table_S3-Unnamed_2298

Genes (5): CDK5, EXTL3, NAP1L1, PRPH2, RNF38
Column: 41593_2022_1161_MOESM2_ESM.xlsx-Table_S3-Unnamed_2300

Genes (5): AP3B1, IGFBP7, IL4R, RANBP9, RNF40
Column: 41593_2022_1161_MOESM2_ESM.xlsx-Table_S3-Unnamed_2301

Genes (5): ABI2, BTG1, IRAG2, JAGN1, ROBO1
Column: 41593_2022_1161_MOESM2_ESM.xlsx-Table_S3-Unnamed_2303

Genes (5): B4GALNT1, KDM5B, QRICH1, ROBO3, ZNF3
Column: 41593_2022_1161_MOESM2_ESM.xlsx-Table_S3-Unnamed_2304

Genes (5): ROBO4, SEMA3E, SLTM, STAM2, ZER1
Column: 41593_2022_1161_MOESM2_ESM.xlsx-Table_S3-Unnamed_2305

Genes (5): CCDC127, CELF2, IL11RA, ROCK1, TM7SF2
Column: 41593_2022_1161_MOESM2_ESM.xlsx-Table_S3-Unnamed_2306

Genes (5): ACE2, COPB1, MARK2, RAC1, ROGDI
Column: 41593_2022_1161_MOESM2_ESM.xlsx-Table_S3-Unnamed_2307

Genes (5): CYP2R1, GABBR2, MAPK1, RORA, VASP
Column: 41593_2022_1161_MOESM2_ESM.xlsx-Table_S3-Unnamed_2308

Genes (5): CAND2, EPAS1, LPIN2, RORB, TTC19
Column: 41593_2022_1161_MOESM2_ESM.xlsx-Table_S3-Unnamed_2309

Genes (5): BET1, EFNA4, HOXD10, NGDN, ROS1
Column: 41593_2022_1161_MOESM2_ESM.xlsx-Table_S3-Unnamed_2310

Genes (5): BEND4, EDNRB, IL11RA, RPE65, TOMM40
Column: 41593_2022_1161_MOESM2_ESM.xlsx-Table_S3-Unnamed_2311

Genes (5): ANP32B, KIF26B, RPGRIP1, STXBP2, TPCN1
Column: 41593_2022_1161_MOESM2_ESM.xlsx-Table_S3-Unnamed_2312

Genes (5): BCL9, CD180, CSNK1G1, DUSP6, RPGRIP1L
Column: 41593_2022_1161_MOESM2_ESM.xlsx-Table_S3-Unnamed_2313

Genes (5): AQR, CDCA7, LRWD1, METTL1, RUNDC3B
Column: 41593_2022_1161_MOESM2_ESM.xlsx-Table_S3-Unnamed_2314

Genes (5): ARHGEF1, DMP1, G6PC1, RPL10, TENT5A
Column: 41593_2022_1161_MOESM2_ESM.xlsx-Table_S3-Unnamed_2315

Genes (5): CDC42EP4, COX4I1, ORC6, RPL17, VOPP1
Column: 41593_2022_1161_MOESM2_ESM.xlsx-Table_S3-Unnamed_2316

Genes (5): FAM47B, GABARAPL2, PGRMC2, RPL22L1, STRAP
Column: 41593_2022_1161_MOESM2_ESM.xlsx-Table_S3-Unnamed_2317

Genes (5): AARS1, ARHGEF18, EPN2, RPL26, ZSCAN12
Column: 41593_2022_1161_MOESM2_ESM.xlsx-Table_S3-Unnamed_2318

Genes (5): ELOVL6, G3BP2, PHKG2, RPL26L1, RTF1
Column: 41593_2022_1161_MOESM2_ESM.xlsx-Table_S3-Unnamed_2319

Genes (5): FOXK2, IFT140, KCNQ1, RPL29, WBP4
Column: 41593_2022_1161_MOESM2_ESM.xlsx-Table_S3-Unnamed_2320

Genes (5): BID, CYB5D2, NECAB2, RPL31, TNPO1
Column: 41593_2022_1161_MOESM2_ESM.xlsx-Table_S3-Unnamed_2321

Genes (5): POMK, RPL34, SLC9A6, ZNF436, ZNF473
Column: 41593_2022_1161_MOESM2_ESM.xlsx-Table_S3-Unnamed_2322

Genes (5): EN2, L1TD1, MARK3, RPL39, TBX6
Column: 41593_2022_1161_MOESM2_ESM.xlsx-Table_S3-Unnamed_2323

Genes (5): DPP9, HPRT1, RPL37, RPL41, UBR7
Column: 41593_2022_1161_MOESM2_ESM.xlsx-Table_S3-Unnamed_2324

Genes (5): CAPN15, CLCN6, NPR3, RPL7, TESK2
Column: 41593_2022_1161_MOESM2_ESM.xlsx-Table_S3-Unnamed_2325

Genes (5): BCS1L, DGCR6, P2RX4, RPL9, UBA3
Column: 41593_2022_1161_MOESM2_ESM.xlsx-Table_S3-Unnamed_2326

Genes (5): CLIP2, PSTPIP1, RPN2, SLC25A14, UTP3
Column: 41593_2022_1161_MOESM2_ESM.xlsx-Table_S3-Unnamed_2327

Genes (5): DLST, HMGCS2, ITGA7, NR6A1, RPP25
Column: 41593_2022_1161_MOESM2_ESM.xlsx-Table_S3-Unnamed_2328

Genes (5): CACNA1D, CD7, RPRD1A, SPTAN1, ZNF71
Column: 41593_2022_1161_MOESM2_ESM.xlsx-Table_S3-Unnamed_2329

Genes (5): C5orf22, HYAL2, RPS15A, ZFP36L2, ZNF599
Column: 41593_2022_1161_MOESM2_ESM.xlsx-Table_S3-Unnamed_2330

Genes (5): ACOT7, AP1S1, CLDN5, PCK2, RPS17
Column: 41593_2022_1161_MOESM2_ESM.xlsx-Table_S3-Unnamed_2331

Genes (5): ANAPC2, PLCXD1, RPS2, SPARC, XK
Column: 41593_2022_1161_MOESM2_ESM.xlsx-Table_S3-Unnamed_2332

Genes (5): MBD1, MGLL, RET, RPS24, RTL8A
Column: 41593_2022_1161_MOESM2_ESM.xlsx-Table_S3-Unnamed_2333

Genes (5): HSPA14, IL13RA1, LRPPRC, PDS5B, RPS27L
Column: 41593_2022_1161_MOESM2_ESM.xlsx-Table_S3-Unnamed_2334

Genes (5): ENAH, FYCO1, PEX19, RPS3A, YBX3
Column: 41593_2022_1161_MOESM2_ESM.xlsx-Table_S3-Unnamed_2336

Genes (5): ADCK1, PRPF40A, PRUNE2, RPS4X, SLC4A11
Column: 41593_2022_1161_MOESM2_ESM.xlsx-Table_S3-Unnamed_2337

Genes (5): ALOXE3, DMXL2, IRGQ, KIF21B, RPS6KA3
Column: 41593_2022_1161_MOESM2_ESM.xlsx-Table_S3-Unnamed_2338

Genes (5): CITED2, DCBLD1, FRRS1L, MRPL49, RPS6KA6
Column: 41593_2022_1161_MOESM2_ESM.xlsx-Table_S3-Unnamed_2339

Genes (5): OS9, PLCD4, RPS7, TNPO2, TRAPPC10
Column: 41593_2022_1161_MOESM2_ESM.xlsx-Table_S3-Unnamed_2340

Genes (5): COG5, DAB2, IQCE, PPOX, RREB1
Column: 41593_2022_1161_MOESM2_ESM.xlsx-Table_S3-Unnamed_2341

Genes (5): MAP1LC3B, RRM2, SREK1, TFE3, TJAP1
Column: 41593_2022_1161_MOESM2_ESM.xlsx-Table_S3-Unnamed_2342

Genes (5): KDELR2, NBEAL2, PTPN7, RP9, RSAD2
Column: 41593_2022_1161_MOESM2_ESM.xlsx-Table_S3-Unnamed_2344

Genes (5): CD177, IDI1, MFHAS1, PCDH10, RSL24D1
Column: 41593_2022_1161_MOESM2_ESM.xlsx-Table_S3-Unnamed_2345

Genes (5): DRG1, MTMR11, MYH3, RAD21, RSRC2
Column: 41593_2022_1161_MOESM2_ESM.xlsx-Table_S3-Unnamed_2346

Genes (5): EIF4E2, IGFBP1, KCNMA1, RTF1, ZNF266
Column: 41593_2022_1161_MOESM2_ESM.xlsx-Table_S3-Unnamed_2347

Genes (5): DDHD1, DNMT3A, NR3C2, RTN4, TMEM184B
Column: 41593_2022_1161_MOESM2_ESM.xlsx-Table_S3-Unnamed_2349

Genes (5): COL4A2, RTN4RL1, TAF2, UBA5, UBE4A
Column: 41593_2022_1161_MOESM2_ESM.xlsx-Table_S3-Unnamed_2350

Genes (5): NKX2-5, PITPNM1, RUNX1, SNRPA1, UBXN4
Column: 41593_2022_1161_MOESM2_ESM.xlsx-Table_S3-Unnamed_2351

Genes (5): NUP188, RB1, RUNX3, TIMM44, ZNF43
Column: 41593_2022_1161_MOESM2_ESM.xlsx-Table_S3-Unnamed_2352

Genes (5): CYP7B1, FITM2, MAK16, RUVBL1, TNFRSF25
Column: 41593_2022_1161_MOESM2_ESM.xlsx-Table_S3-Unnamed_2353

Genes (5): MTHFD2, OLA1, PTDSS1, RWDD2A, SNRPD3
Column: 41593_2022_1161_MOESM2_ESM.xlsx-Table_S3-Unnamed_2354

Genes (5): ANKRD1, MACO1, PRKCQ, PSEN1, RXRA
Column: 41593_2022_1161_MOESM2_ESM.xlsx-Table_S3-Unnamed_2355

Genes (5): CBX4, GTPBP8, PLAAT3, RXRB, VLDLR
Column: 41593_2022_1161_MOESM2_ESM.xlsx-Table_S3-Unnamed_2356

Genes (5): DMAC2L, FAM156B, MDM4, RYR1, SYNCRIP
Column: 41593_2022_1161_MOESM2_ESM.xlsx-Table_S3-Unnamed_2357

Genes (5): KCNC1, RFK, RYR2, TBCD, ZNG1E
Column: 41593_2022_1161_MOESM2_ESM.xlsx-Table_S3-Unnamed_2358

Genes (5): IL15, MTOR, PLOD1, S100A10, SRSF5
Column: 41593_2022_1161_MOESM2_ESM.xlsx-Table_S3-Unnamed_2359

Genes (5): MME, OXCT1, RECQL, S100A11, TRIM13
Column: 41593_2022_1161_MOESM2_ESM.xlsx-Table_S3-Unnamed_2360

Genes (5): KIF1C, MED20, REEP5, S100A16, WARS1
Column: 41593_2022_1161_MOESM2_ESM.xlsx-Table_S3-Unnamed_2361

Genes (5): ATXN2L, DHX38, S100A8, SOX2, ZBTB46
Column: 41593_2022_1161_MOESM2_ESM.xlsx-Table_S3-Unnamed_2362

Genes (5): CHST15, DDX18, PRX, S1PR5, SATB1
Column: 41593_2022_1161_MOESM2_ESM.xlsx-Table_S3-Unnamed_2363

Genes (5): KIF1B, NUP42, PHGDH, SAFB, ZNF185
Column: 41593_2022_1161_MOESM2_ESM.xlsx-Table_S3-Unnamed_2364

Genes (5): CAMK1G, PPIL4, SAMD14, UNC50, VMA22
Column: 41593_2022_1161_MOESM2_ESM.xlsx-Table_S3-Unnamed_2365

Genes (5): ERGIC2, HK3, HMGCS1, SAMD3, TRIM37
Column: 41593_2022_1161_MOESM2_ESM.xlsx-Table_S3-Unnamed_2366

Genes (5): RCHY1, SAMHD1, SRPK1, TPH2, TRIM26
Column: 41593_2022_1161_MOESM2_ESM.xlsx-Table_S3-Unnamed_2367

Genes (5): DHFR, MAPK13, SAMSN1, SMPD4, STX12
Column: 41593_2022_1161_MOESM2_ESM.xlsx-Table_S3-Unnamed_2368

Genes (5): CA2, NOG, SAR1B, SOCS3, ZNF10
Column: 41593_2022_1161_MOESM2_ESM.xlsx-Table_S3-Unnamed_2369

Genes (5): ATXN7L3B, PIK3CG, RBM8A, SART3, SMARCC2
Column: 41593_2022_1161_MOESM2_ESM.xlsx-Table_S3-Unnamed_2370

Genes (5): ACACB, CLP1, CRYGC, RB1CC1, SAT1
Column: 41593_2022_1161_MOESM2_ESM.xlsx-Table_S3-Unnamed_2371

Genes (5): MSL3, SATB2, TRAM1, TRIAP1, UPF2
Column: 41593_2022_1161_MOESM2_ESM.xlsx-Table_S3-Unnamed_2372

Genes (5): EMP2, FOXC2, KLHL18, PPM1D, SAV1
Column: 41593_2022_1161_MOESM2_ESM.xlsx-Table_S3-Unnamed_2373

Genes (5): CDC7, CRELD2, IMPDH1, SAMM50, SBF1
Column: 41593_2022_1161_MOESM2_ESM.xlsx-Table_S3-Unnamed_2374

Genes (5): BARD1, MSMO1, MTCP1, PPP2R1A, YIPF1
Column: 41593_2022_1161_MOESM2_ESM.xlsx-Table_S3-Unnamed_2375

Genes (5): EDA, LMNA, PHF14, PSMA7, SCAMP5
Column: 41593_2022_1161_MOESM2_ESM.xlsx-Table_S3-Unnamed_2376

Genes (5): COX7C, PRPS2, SCARA3, SRP54, TWF2
Column: 41593_2022_1161_MOESM2_ESM.xlsx-Table_S3-Unnamed_2377

Genes (5): ACTR2, EFEMP2, NR1H4, SCARB1, SLC26A6
Column: 41593_2022_1161_MOESM2_ESM.xlsx-Table_S3-Unnamed_2378

Genes (5): FHIP1B, GNG11, ITGA7, SCARB2, WARS2
Column: 41593_2022_1161_MOESM2_ESM.xlsx-Table_S3-Unnamed_2379

Genes (5): CRELD1, DNAAF4, PRUNE1, RBBP5, SCCPDH
Column: 41593_2022_1161_MOESM2_ESM.xlsx-Table_S3-Unnamed_2380

Genes (5): PLAA, RING1, SCG3, TBX5, TNFRSF10D
Column: 41593_2022_1161_MOESM2_ESM.xlsx-Table_S3-Unnamed_2381

Genes (5): MRPS18B, RPL10, SCHIP1, SUCLG1, TBC1D8
Column: 41593_2022_1161_MOESM2_ESM.xlsx-Table_S3-Unnamed_2382

Genes (5): DDX6, EXT1, FTO, MDH2, SCN1A
Column: 41593_2022_1161_MOESM2_ESM.xlsx-Table_S3-Unnamed_2383

Genes (5): ATP5MC1, PRPF31, PRRG1, SCN1B, TCTN3
Column: 41593_2022_1161_MOESM2_ESM.xlsx-Table_S3-Unnamed_2384

Genes (5): ARSF, SCN2A, SMC1A, TCL1A, USP10
Column: 41593_2022_1161_MOESM2_ESM.xlsx-Table_S3-Unnamed_2385

Genes (5): CISD2, EPS8, PACS2, SCN2B, SMARCA2
Column: 41593_2022_1161_MOESM2_ESM.xlsx-Table_S3-Unnamed_2386

Genes (5): IL23A, MYH9, SCN3B, SFMBT1, SUOX
Column: 41593_2022_1161_MOESM2_ESM.xlsx-Table_S3-Unnamed_2387

Genes (5): CCR2, CPSF4, MYBPC1, PCNX1, SCN4B
Column: 41593_2022_1161_MOESM2_ESM.xlsx-Table_S3-Unnamed_2388

Genes (5): NFU1, PRKCB, RBMX2, SCN5A, TUBA1A
Column: 41593_2022_1161_MOESM2_ESM.xlsx-Table_S3-Unnamed_2389

Genes (5): CNGA1, KIDINS220, PDS5A, SCNN1D, TRAF3IP2
Column: 41593_2022_1161_MOESM2_ESM.xlsx-Table_S3-Unnamed_2390

Genes (5): AGGF1, API5, COLEC10, SCP2, USP6NL
Column: 41593_2022_1161_MOESM2_ESM.xlsx-Table_S3-Unnamed_2391

Genes (5): EIF4H, L2HGDH, OTUD6B, SCUBE2, SIPA1L3
Column: 41593_2022_1161_MOESM2_ESM.xlsx-Table_S3-Unnamed_2393

Genes (5): CAMSAP2, CEP104, SCYL1, TK2, ZNF407
Column: 41593_2022_1161_MOESM2_ESM.xlsx-Table_S3-Unnamed_2394

Genes (5): FOXN2, GTF2H1, PCLO, SDC2, TMEM214
Column: 41593_2022_1161_MOESM2_ESM.xlsx-Table_S3-Unnamed_2395

Genes (5): CNIH1, LAD1, PLXNC1, SDC4, UBA7
Column: 41593_2022_1161_MOESM2_ESM.xlsx-Table_S3-Unnamed_2396

Genes (5): ANKS6, DBN1, MGST2, SDF2L1, SLC9A1
Column: 41593_2022_1161_MOESM2_ESM.xlsx-Table_S3-Unnamed_2397

Genes (5): ARMC8, HADHA, PAAF1, PPP1R15B, SDK2
Column: 41593_2022_1161_MOESM2_ESM.xlsx-Table_S3-Unnamed_2398

Genes (5): ARMC1, BPHL, CFL1, GPT2, SEC16A
Column: 41593_2022_1161_MOESM2_ESM.xlsx-Table_S3-Unnamed_2399

Genes (5): CCDC12, LCP2, NASP, SEC16B, SH2B1
Column: 41593_2022_1161_MOESM2_ESM.xlsx-Table_S3-Unnamed_2400

Genes (5): HECW2, LSM14A, RAB11A, SEC22C, ZNF140
Column: 41593_2022_1161_MOESM2_ESM.xlsx-Table_S3-Unnamed_2401

Genes (5): BCOR, CD2AP, NAB2, SARAF, SEC23B
Column: 41593_2022_1161_MOESM2_ESM.xlsx-Table_S3-Unnamed_2402

Genes (5): DNAAF3, MED1, SEC63, TMEM63A, ZFHX3
Column: 41593_2022_1161_MOESM2_ESM.xlsx-Table_S3-Unnamed_2403

Genes (5): NRK, PTPN22, SEL1L, SRSF3, TNF
Column: 41593_2022_1161_MOESM2_ESM.xlsx-Table_S3-Unnamed_2404

Genes (5): ATN1, CETN2, GPR153, PSIP1, SELL
Column: 41593_2022_1161_MOESM2_ESM.xlsx-Table_S3-Unnamed_2405

Genes (5): CBL, DAZAP2, HMGCL, KAT5, SEMA3C
Column: 41593_2022_1161_MOESM2_ESM.xlsx-Table_S3-Unnamed_2406

Genes (5): AWAT2, LPCAT4, PPRC1, SEMA3G, SRGN
Column: 41593_2022_1161_MOESM2_ESM.xlsx-Table_S3-Unnamed_2407

Genes (5): ATP8B1, MAL, RRP1B, SEMA4D, VCAN
Column: 41593_2022_1161_MOESM2_ESM.xlsx-Table_S3-Unnamed_2408

Genes (5): FXR2, HDHD5, HS6ST2, PRKCH, SEMA4G
Column: 41593_2022_1161_MOESM2_ESM.xlsx-Table_S3-Unnamed_2409

Genes (5): CHD8, EWSR1, PRCP, SEMA5A, ZNF136
Column: 41593_2022_1161_MOESM2_ESM.xlsx-Table_S3-Unnamed_2410

Genes (5): BORA, GUCA1B, NFKBIB, SEMA5B, SLC20A2
Column: 41593_2022_1161_MOESM2_ESM.xlsx-Table_S3-Unnamed_2411

Genes (5): CNPY4, MUC1, SEPHS1, TMEM59, VAMP7
Column: 41593_2022_1161_MOESM2_ESM.xlsx-Table_S3-Unnamed_2412

Genes (5): KCTD1, PTPN9, RNPC3, SEPHS2, WWP1
Column: 41593_2022_1161_MOESM2_ESM.xlsx-Table_S3-Unnamed_2413

Genes (5): DPYD, IFNAR2, LAIR1, SELENOP, SPINT2
Column: 41593_2022_1161_MOESM2_ESM.xlsx-Table_S3-Unnamed_2414

Genes (5): GCAT, GMNN, SERINC2, SIPA1L3, UBTF
Column: 41593_2022_1161_MOESM2_ESM.xlsx-Table_S3-Unnamed_2417

Genes (5): GPI, MMAB, NME4, RNF14, SERPINA3
Column: 41593_2022_1161_MOESM2_ESM.xlsx-Table_S3-Unnamed_2418

Genes (5): ARID5A, GEMIN4, NEK7, PDGFB, SERPINA4
Column: 41593_2022_1161_MOESM2_ESM.xlsx-Table_S3-Unnamed_2419

Genes (5): KEAP1, MCTS1, MMAA, SERPINB1, STOML2
Column: 41593_2022_1161_MOESM2_ESM.xlsx-Table_S3-Unnamed_2420

Genes (5): BRWD3, RALGDS, SERPINB9, ST6GAL1, VENTX
Column: 41593_2022_1161_MOESM2_ESM.xlsx-Table_S3-Unnamed_2421

Genes (5): MYO5B, NLRP1, PTOV1, SERPINC1, SLCO3A1
Column: 41593_2022_1161_MOESM2_ESM.xlsx-Table_S3-Unnamed_2422

Genes (5): LARP1B, PSAT1, SERPIND1, STMN1, TEX30
Column: 41593_2022_1161_MOESM2_ESM.xlsx-Table_S3-Unnamed_2423

Genes (5): LARS2, LMO4, MALT1, SERPINE1, ZNF101
Column: 41593_2022_1161_MOESM2_ESM.xlsx-Table_S3-Unnamed_2424

Genes (5): ABHD14A, PNPT1, RXYLT1, SERPINE2, THAP8
Column: 41593_2022_1161_MOESM2_ESM.xlsx-Table_S3-Unnamed_2425

Genes (5): ADAT3, PIK3C3, SERPINF1, SMAD7, TBCA
Column: 41593_2022_1161_MOESM2_ESM.xlsx-Table_S3-Unnamed_2426

Genes (5): CASP5, PPA2, RBPJ, SERPINF2, VIPAS39
Column: 41593_2022_1161_MOESM2_ESM.xlsx-Table_S3-Unnamed_2427

Genes (5): C19orf47, CTSO, EXD2, MTPAP, SERPINH1
Column: 41593_2022_1161_MOESM2_ESM.xlsx-Table_S3-Unnamed_2428

Genes (5): H1-4, MGA, SERTAD1, TBL1X, VPS25
Column: 41593_2022_1161_MOESM2_ESM.xlsx-Table_S3-Unnamed_2429

Genes (5): ARHGEF1, CYB5D1, NLGN4Y, SERTAD4, SLC11A2
Column: 41593_2022_1161_MOESM2_ESM.xlsx-Table_S3-Unnamed_2430

Genes (5): ATP5ME, GALNT3, IL12A, MRPL15, SESN2
Column: 41593_2022_1161_MOESM2_ESM.xlsx-Table_S3-Unnamed_2431

Genes (5): MRFAP1L1, PCNX4, PEX14, PHPT1, SETBP1
Column: 41593_2022_1161_MOESM2_ESM.xlsx-Table_S3-Unnamed_2432

Genes (5): CALCOCO2, ENPP1, RAB5B, SETD1A, THRA
Column: 41593_2022_1161_MOESM2_ESM.xlsx-Table_S3-Unnamed_2433

Genes (5): CLMN, CMKLR2, NOAZFP, SETD2, UPK3B
Column: 41593_2022_1161_MOESM2_ESM.xlsx-Table_S3-Unnamed_2434

Genes (5): CDC7, FOXN3, GSDMD, PAX7, SETD5
Column: 41593_2022_1161_MOESM2_ESM.xlsx-Table_S3-Unnamed_2435

Genes (5): CRISPLD2, DNAJC6, MYBPC3, PWP1, SETD7
Column: 41593_2022_1161_MOESM2_ESM.xlsx-Table_S3-Unnamed_2436

Genes (5): ETFA, NTF4, POLB, RHOB, SEZ6
Column: 41593_2022_1161_MOESM2_ESM.xlsx-Table_S3-Unnamed_2437

Genes (5): H2BC21, LTBP3, ME2, SEZ6L2, STAG1
Column: 41593_2022_1161_MOESM2_ESM.xlsx-Table_S3-Unnamed_2438

Genes (5): DDC, EZH1, MAPRE3, SF3A3, ZFAND5
Column: 41593_2022_1161_MOESM2_ESM.xlsx-Table_S3-Unnamed_2439

Genes (5): LRRC8B, PID1, SF3B3, SRPRA, TSC22D3
Column: 41593_2022_1161_MOESM2_ESM.xlsx-Table_S3-Unnamed_2440

Genes (5): CELF1, FAAH2, PECR, RNFT2, SFMBT2
Column: 41593_2022_1161_MOESM2_ESM.xlsx-Table_S3-Unnamed_2441

Genes (5): DNA2, MAN1C1, SFPQ, TBC1D8B, TOP2B
Column: 41593_2022_1161_MOESM2_ESM.xlsx-Table_S3-Unnamed_2442

Genes (5): CPT2, IGHMBP2, SFRP1, TMX1, TTC7A
Column: 41593_2022_1161_MOESM2_ESM.xlsx-Table_S3-Unnamed_2443

Genes (5): DTYMK, MESP2, SP4, SRSF5, ZNF665
Column: 41593_2022_1161_MOESM2_ESM.xlsx-Table_S3-Unnamed_2444

Genes (5): ARHGAP6, METAP2, PRKCA, SFT2D1, ZEB1
Column: 41593_2022_1161_MOESM2_ESM.xlsx-Table_S3-Unnamed_2445

Genes (5): CCT2, MGRN1, SGCZ, SIAE, TP63
Column: 41593_2022_1161_MOESM2_ESM.xlsx-Table_S3-Unnamed_2446

Genes (5): NTHL1, PIK3C2A, RBMS3, SGK1, TARBP1
Column: 41593_2022_1161_MOESM2_ESM.xlsx-Table_S3-Unnamed_2447

Genes (5): PAX9, PDPK1, RSKR, RTN1, SLC25A36
Column: 41593_2022_1161_MOESM2_ESM.xlsx-Table_S3-Unnamed_2448

Genes (5): AGPS, KCNH2, MCCC2, SGMS2, XPC
Column: 41593_2022_1161_MOESM2_ESM.xlsx-Table_S3-Unnamed_2449

Genes (5): PRKCI, RP1, SGSH, SNUPN, TRAM1
Column: 41593_2022_1161_MOESM2_ESM.xlsx-Table_S3-Unnamed_2450

Genes (5): DIMT1, EPB41L1, MEF2C, SGSM3, TRIM44
Column: 41593_2022_1161_MOESM2_ESM.xlsx-Table_S3-Unnamed_2451

Genes (5): ADAMTS3, KL, SH2B2, TAF7, TCFL5
Column: 41593_2022_1161_MOESM2_ESM.xlsx-Table_S3-Unnamed_2452

Genes (5): DIXDC1, DSG2, ELOVL4, FUCA1, SH2D1B
Column: 41593_2022_1161_MOESM2_ESM.xlsx-Table_S3-Unnamed_2453

Genes (5): DLGAP4, ERF, SH2D2A, SLC9A6, TAF1C
Column: 41593_2022_1161_MOESM2_ESM.xlsx-Table_S3-Unnamed_2454

Genes (5): ALDOA, DSC1, LACTB, SH2D3C, ZNF428
Column: 41593_2022_1161_MOESM2_ESM.xlsx-Table_S3-Unnamed_2455

Genes (5): AQP7, CXCR1, RIOK3, SH3D19, TGOLN2
Column: 41593_2022_1161_MOESM2_ESM.xlsx-Table_S3-Unnamed_2456

Genes (5): DLL4, MECP2, SH3GL2, SP100, TCEA2
Column: 41593_2022_1161_MOESM2_ESM.xlsx-Table_S3-Unnamed_2457

Genes (5): ARG2, COL18A1, PNPLA8, SH3KBP1, SRA1
Column: 41593_2022_1161_MOESM2_ESM.xlsx-Table_S3-Unnamed_2458

Genes (5): C4BPA, CALD1, DCTN4, GK, SH3TC1
Column: 41593_2022_1161_MOESM2_ESM.xlsx-Table_S3-Unnamed_2459

Genes (5): EBAG9, FILIP1L, PIGH, SH3TC2, SOD1
Column: 41593_2022_1161_MOESM2_ESM.xlsx-Table_S3-Unnamed_2460

Genes (5): COPB1, PDSS1, SHANK2, UTP3, VNN2
Column: 41593_2022_1161_MOESM2_ESM.xlsx-Table_S3-Unnamed_2461

Genes (5): ATP6V1D, CLEC16A, FBXW8, SHANK3, TTC8
Column: 41593_2022_1161_MOESM2_ESM.xlsx-Table_S3-Unnamed_2462

Genes (5): INTS11, LSS, PCDH15, PIAS2, SHD
Column: 41593_2022_1161_MOESM2_ESM.xlsx-Table_S3-Unnamed_2463

Genes (5): DNAJB6, SHISA4, SYT1, TTC22, VNN1
Column: 41593_2022_1161_MOESM2_ESM.xlsx-Table_S3-Unnamed_2464

Genes (5): BPNT1, CFAP410, MAGEA11, SHISA9, TNFRSF14
Column: 41593_2022_1161_MOESM2_ESM.xlsx-Table_S3-Unnamed_2465

Genes (5): COL5A3, COX10, PAM, PJA1, SHROOM2
Column: 41593_2022_1161_MOESM2_ESM.xlsx-Table_S3-Unnamed_2466

Genes (5): KDM4C, PGGT1B, PRKCQ, SIT1, SOX17
Column: 41593_2022_1161_MOESM2_ESM.xlsx-Table_S3-Unnamed_2467

Genes (5): ENO1, RNASEH2A, RSAD2, SKAP1, TMED7
Column: 41593_2022_1161_MOESM2_ESM.xlsx-Table_S3-Unnamed_2468

Genes (5): ACIN1, IFT80, RFK, SKP1, SLC16A14
Column: 41593_2022_1161_MOESM2_ESM.xlsx-Table_S3-Unnamed_2469

Genes (5): ELOC, F5, ITGA5, RFXAP, SLAMF1
Column: 41593_2022_1161_MOESM2_ESM.xlsx-Table_S3-Unnamed_2470

Genes (5): BRD2, IFT43, MCMBP, SLC13A1, WIPI2
Column: 41593_2022_1161_MOESM2_ESM.xlsx-Table_S3-Unnamed_2471

Genes (5): DPM2, RIC3, SLC15A3, TRIM27, UBL4A
Column: 41593_2022_1161_MOESM2_ESM.xlsx-Table_S3-Unnamed_2472

Genes (5): CDK14, NDN, NISCH, SLC16A3, TSPYL2
Column: 41593_2022_1161_MOESM2_ESM.xlsx-Table_S3-Unnamed_2473

Genes (5): GALT, HIBCH, INPP5F, LITAF, SLC16A6
Column: 41593_2022_1161_MOESM2_ESM.xlsx-Table_S3-Unnamed_2474

Genes (5): ATAD3A, C6orf47, FUS, MAP3K4, SLC16A9
Column: 41593_2022_1161_MOESM2_ESM.xlsx-Table_S3-Unnamed_2475

Genes (5): CCL4L2, LRRK2, MAP2K2, RBM39, SLC17A3
Column: 41593_2022_1161_MOESM2_ESM.xlsx-Table_S3-Unnamed_2476

Genes (5): ALG3, LZTR1, PBX1, SLC17A6, SUZ12
Column: 41593_2022_1161_MOESM2_ESM.xlsx-Table_S3-Unnamed_2477

Genes (5): CDC42BPB, DNASE1L1, FAM171A1, RIMS2, SLC19A1
Column: 41593_2022_1161_MOESM2_ESM.xlsx-Table_S3-Unnamed_2478

Genes (5): CNTNAP2, LTB4R, PRDM12, SLC1A2, TERF2IP
Column: 41593_2022_1161_MOESM2_ESM.xlsx-Table_S3-Unnamed_2480

Genes (5): ATP6V1C1, LGALS9, SLC1A3, SPRED1, SSR2
Column: 41593_2022_1161_MOESM2_ESM.xlsx-Table_S3-Unnamed_2481

Genes (5): LZTFL1, MYO1F, POU2AF1, SLC20A1, TERF2
Column: 41593_2022_1161_MOESM2_ESM.xlsx-Table_S3-Unnamed_2482

Genes (5): ASB12, SACK1G, SLC20A2, ZNF266, ZNF518A
Column: 41593_2022_1161_MOESM2_ESM.xlsx-Table_S3-Unnamed_2483

Genes (5): GLIS3, PEX5, SLC67A1, SMAGP, TMEM147
Column: 41593_2022_1161_MOESM2_ESM.xlsx-Table_S3-Unnamed_2484

Genes (5): DGCR8, RBM14, SLC22A9, SMARCB1, ZSCAN16
Column: 41593_2022_1161_MOESM2_ESM.xlsx-Table_S3-Unnamed_2486

Genes (5): CLCN7, SLC25A12, TAL1, TRAF5, YBEY
Column: 41593_2022_1161_MOESM2_ESM.xlsx-Table_S3-Unnamed_2487

Genes (5): FOXP2, NEO1, RBM42, SLC25A13, WDR41
Column: 41593_2022_1161_MOESM2_ESM.xlsx-Table_S3-Unnamed_2488

Genes (5): ANP32A, CCDC142, SLC25A27, TBX20, UBE2I
Column: 41593_2022_1161_MOESM2_ESM.xlsx-Table_S3-Unnamed_2489

Genes (5): AGFG1, AVEN, MARCKS, OTUB1, SLC25A29
Column: 41593_2022_1161_MOESM2_ESM.xlsx-Table_S3-Unnamed_2490

Genes (5): MAGED1, PCARE, RBM14, SLC15A1, SLC25A37
Column: 41593_2022_1161_MOESM2_ESM.xlsx-Table_S3-Unnamed_2491

Genes (5): ARHGEF12, KDM5B, KLHL12, MPRIP, SLC25A39
Column: 41593_2022_1161_MOESM2_ESM.xlsx-Table_S3-Unnamed_2492

Genes (5): GJC1, SH3BP2, SLC25A5, STRN3, TGDS
Column: 41593_2022_1161_MOESM2_ESM.xlsx-Table_S3-Unnamed_2493

Genes (5): COPB1, GASK1B, PER2, RPGR, SLC26A5
Column: 41593_2022_1161_MOESM2_ESM.xlsx-Table_S3-Unnamed_2494

Genes (5): GRB14, MYH9, PIK3R3, SLC29A1, ZNF516
Column: 41593_2022_1161_MOESM2_ESM.xlsx-Table_S3-Unnamed_2495

Genes (5): ALDH6A1, ANKRD10, CLCN5, MYB, SLC2A5
Column: 41593_2022_1161_MOESM2_ESM.xlsx-Table_S3-Unnamed_2496

Genes (5): CHKA, HPSE2, SLC2A9, SOCS6, ZNF160
Column: 41593_2022_1161_MOESM2_ESM.xlsx-Table_S3-Unnamed_2497

Genes (5): HPGD, LEPR, SLC30A5, SRSF8, ZNF33B
Column: 41593_2022_1161_MOESM2_ESM.xlsx-Table_S3-Unnamed_2498

Genes (5): KDM3A, LZTR1, SLC34A3, TTC19, VAMP2
Column: 41593_2022_1161_MOESM2_ESM.xlsx-Table_S3-Unnamed_2500

Genes (5): NLRP3, SATB1, SLC35H1, SNIP1, ZNF652
Column: 41593_2022_1161_MOESM2_ESM.xlsx-Table_S3-Unnamed_2501

Genes (5): ATP9B, HIP1, HMGCL, SLC35F5, WRN
Column: 41593_2022_1161_MOESM2_ESM.xlsx-Table_S3-Unnamed_2502

Paper: PMC9630117 (part 13 of 13)
